Paper: PMC7150638
Source: Rummagene, which extracts columns of genes from supplementary tables. Genes are given as human symbols even where the study used another organism, and not in the table's order.

Column: v1.xml-Table_1-Gene_Affected
Genes (9): ABCC3 ABCB4 ABCC4 NR1H4 ABCC2 ABCB11 TJP2 NR1I2 ATP8B1

Column: v1.xml-Table_1-Encoding_Protein
Genes (7): ABCC3 ABCB11 NR1I2 NR1H4 ABCB4 ATP8B1 ABCC4
